Gene lists read by software from the paper's tables and supplementary files (Rummagene). Names were converted to human gene symbols, whatever the organism studied; row order is not kept.

Genes (11): AKR1B10, CSTA, FABP5, PI3, S100A2, S100A7, S100A8, S100A9, SERPINB4, STAT1, STAT3
Column: 41598_2019_Article_47774.nxml--Gene_ID_of_protein
Caption: scale genomic, transcriptomic and/or proteomic studies. Out of these biomarkers AKR1B10, CSTA, FABP5, PI3, SCCA**2**  Detected expressional differences of classic protein biomarkers for psoriasisAKR1B10CSTAFABP5PI3S100A2S100A7S100A8S100A9SCCA2STAT1STAT3

Paper: PMC6684579
